Source: Rummagene, which extracts columns of genes from supplementary tables. Genes are given as human symbols even where the study used another organism, and not in the table's order.

Genes (6): CFB, ERMAP, GHRH, SEC14L2, SLC4A1, TCN1
Column: 40168_2021_1012_MOESM12_ESM.docx-0-Group_1
Caption: differ in terms of the number of 16S rRNA gene copies present (Suppl. Table **4**)  Additional file 11: Suppl. Table 4. qPCR-derived 16S rRNA gene copies in brain tissue and control samples. PD, Parkinson’s disease, HC, healthy control; SC, sterile control; GRF, germ free; SPF, specific pathogen free; KitUKB, empty tube; BF, Tris-HCl buffer; KitQIB, PCR reagents; SW, sterile/autoclaved water; NA, not applicable; Data is presented as the median. P-values are given for the final 16S rRNA gene copy numbers; **P=3.15x10-6 vs. controls; P=0.0018 vs. mouse; *P=0.0014 vs controls

Paper: PMC8004470
